Source: Rummagene, which extracts columns of genes from supplementary tables. Genes are given as human symbols even where the study used another organism, and not in the table's order.

Genes (36): ACTN4, AGO1, ARHGEF10, ARHGEF12, ARHGEF39, ARL2, ATG2B, DGCR8, DOP1B, EHMT1, FBLN1, FBXW10, FOXJ2, G3BP1, GALE, GPS2, HR, LTBP1, MCAM, NIPA2, OSBPL5, RBM19, RBMS2, RPTOR, SLC35D2, SPAG9, SPTA1, TM2D1, TMED4, TRIQK, USP37, VPS26C, WAPL, WDR62, WNK1, ZFC3H1
Column: bsr-40-bsr20201946.nxml--Host_gene
Caption: volcano plot (Figure 3D). The top 20 up- and down-regulated circRNAs are listed in **Table 1**  The top 20 up-regulated and down-regulated circRNAs between GDM patients and controlsATG2BC8orf83USP37WNK1NIPA2ARL2EIF2C1FBLN1OSBPL5GALEARHGEF12TM2D1RPTORG3BP1ACTN4WAPALLTBP1RBMS2ARHGEF10MLL2SLC35D2SPTA1DOPEY2FOXJ2WDR62ZFC3H1TMED4GPS2FBXW10EHMT1C9orf100DGCR8MCAMDSCR3RBM19SPAG9HR

Paper: PMC7670577
